Paper: PMC2724297
Gene lists read by software from the paper's tables and supplementary files (Rummagene). Names were converted to human gene symbols, whatever the organism studied; row order is not kept.

Column: gkp500_nar-00350-h-2009-File010.xls-Sheet1-Unnamed_2
Caption: [Supplementary Data]
Genes (825): RBMS1, CXCR4, SLC16A9, GLIS2, DIPK2A, LITAF, NSUN2, XPO5, PTEN, ZFYVE26, POGK, BCL2, SLC35G1, NR5A2, DCUN1D3, MYADM, PSD3, GPAT3, SOBP, SPECC1L, CDR2L, ATP6V0A2, SLC17A5, SDC4, DDX5, KTN1, ANXA3, TIAM1, SGPP1, ORC5, MGA, HMG20A, ADCY1, TRAM2, PRKCE, DDR1, G6PD, ST8SIA4, SUMO4, DORIP1, RASGEF1A, MEF2D, KCNK12, MPP7, MFSD2A, RNF138, NMT2, ACVR1, IRAK1, AXIN1, CCM2, TRPS1, NCOA3, CPEB4, CDCA7, HS6ST2, ZKSCAN8, CCNG1, ELAPOR2, TAB3, FOXP1, CNTFR, MYBBP1A, MBOAT2, TNFAIP1, ATPAF1, CDH11, SASH1, SLC9A2, TRABD, CLTRN, ERMP1, SPATS2, NPHP3, USP46, WDR44, OSBPL5, SUCLG2, RERE, ITGA5, IER5L, DUSP5, POLR3H, TFAP2C, GATAD2B, ADIPOR2, SHROOM3, MYCBP2, FAM222A, MICAL2, HMGCR, ALPL, CHTF8, E2F3, AP3D1, ADPGK, FAM171A1, XPR1, MYB, ANP32B, PLOD2, APAF1, SLC1A4, SGPL1, USP31, ERLIN1, MRPS25, FJX1, KAT7, BEX3, BICD1, IRF1, BRI3, JARID2, RWDD4, TMEM135, FIGN, JADE1, CDK19, NUCLEOLIN, PGBD5, HIF1AN, NFAT5, SLC12A5, MYO5A, SBNO2, DIP2B, SNTB2, ERBB4, SCAMP2, IKZF2, MGAT1, ARAP3, ABCF1, ADARB1, DAG1, GRSF1, ZBTB44, PPP3CA, NRP1, BRPF3, MPPED2, RCAN1, SLC7A2, SGMS1, MKX, RPS6KA5, EDNRA, MED26, ARX, CNN3, RTL9, SMOX, AHNAK, MACROD2, E2F6, LUC7L2, AKAP1, DOT1L, SH3PXD2A, BICRAL, SOX8, STC1, STK4, RCOR1, DNAJC13, RGS16, SUMF1, ANXA2, HELZ2, PAIP2, MOSPD3, TAF5, ZNF772, TKT, CNTNAP1, PHF21B, CBFA2T3, ETF1, MCU, ITM2C, SNCAIP, KMT5A, SYT1, BAZ2B, BTG1, PODXL, PPP1R3F, CHSY1, ARL3, NABP1, ATXN1, ATRX, EFNB2, MAP3K8, UBAP1, DLL1, FZD8, IGSF3, PSMF1, ATG14, RARG, PLEKHH1, MARCKS, GCC2, DOCK11, KDM2A, TGFBR3, JADE2, FAF2, SLC35B2, AQP11, ARHGEF6, MIEF1, TENT4A, FOXC1, CALM1, TSPAN9, PPAT, UST, YWHAG, SLMAP, IQSEC2, FAM184A, GGA2, CCDC120, LMAN2L, SRSF1, USP37, STK38, TRIM8, MIMS1, FBXO38, GLCE, CHUK, MCRIP2, RAPGEFL1, BCLAF3, LATS2, ESRRA, ZNF777, PARP12, PRPF19, SLC7A5, CEP350, TLN2, NELFE, TLCD3A, MTCL1, MXD4, TRIM9, EPHA4, SDHC, ZMPSTE24, CRELD1, EEIG2, OSBP, TWSG1, AGO4, SLC45A3, GLTP, KCNIP3, UBR1, TFAP2B, CBFB, SP1, HIVEP3, PPP1R11, SAT1, LETMD1, TMEM266, YTHDF1, EEF1E1, ACTR1B, ATP7A, LPCAT3, RASA1, NFIA, ST14, NAB1, SENP3, TRAF3, CDK14, RBM12, GABBR2, GSPT1, SRSF6, RPS6KB1, UBE2F, PLEKHM1, KPNA3, TMEM129, CELF3, RNGTT, PPARGC1B, PRKD1, DELE1, TJP2, SMPD3, RND3, EDN1, DCP2, GLRB, EGR1, FA2H, MSI1, RIMS3, ELL2, KPNB1, SRRM1, PJA2, NR3C1, RPIA, OTULIN, CORO1C, HLF, RBM24, EGR2, BCL9, BACH2, NALF2, ABCC5, TGIF2, ZNF385B, ROCK1, SLC15A4, PARP8, ARID5B, SIK2, FRMD4A, DYRK1B, TRAPPC8, AK3, ALKBH5, LCOR, RAN, CLCN3, GDAP2, OXR1, GABARAPL1, SH3BP5L, ZFP36L1, MAT2A, CREBBP, AIF1L, AKNA, B4GALT3, APH1A, GZF1, CYP26A1, ID2, ZBTB4, PNMA3, SRPK1, MID1IP1, NHSL3, TMTC2, CBFA2T2, FZD4, IRF6, UCK2, ZDHHC3, HELZ, RBPMS2, RANBP10, NR2F6, BCO1, TNFRSF1A, CAB39, INO80, ELFN2, XPO6, CABLES2, HECW2, BCL9L, HBP1, JUND, PHF2, MAP3K2, PIP4K2A, HADH, LPCAT1, ADCY6, ZNF800, CCDC3, FAM117A, GOLPH3, TFDP2, SLC44A2, KHDRBS3, TFRC, BMP6, TSG101, PCDHA12, MSTO1, ZRANB1, NXF1, XPO4, STK39, SLC12A2, SLC29A1, ACACA, AMOT, YPEL3, RFLNB, PLP2, NPAT, PPARGC1A, KLHL13, CEBPG, QKI, WDR6, TSPYL5, ZNF652, FAAP100, TPD52L2, ZKSCAN1, CBLN2, TMEM121B, KCTD15, ENSA, MPPE1, ESR1, SSH2, FBXO27, KLF11, FYTTD1, ARIH2, AMER1, RGS12, TFAP4, CPEB3, CEP83, ANK3, PHF21A, ARHGAP29, GPT2, FOSL1, RFX1, CYRIB, SLC38A12, CITED2, FARP1, MTMR3, ADAMTS9, PRR3, NSF, SP2, PARP1, INTS6, ABHD4, REEP1, SYNC, NAA15, PRKX, THRA, TTL, FCHSD2, PLEKHH2, SDC1, CA12, SESN1, HOXC8, EPHA2, SLC25A25, WNT4, STX2, TOR3A, SLC41A2, ADO, BRD2, ARG2, ARHGAP18, TNPO2, PHB1, DYNLT3, ADCY3, E2F7, ABCF2, GALNT10, FEM1C, SDC2, LRIG1, FRS3, CTNS, CEMIP, SDF2L1, ASF1B, LATS1, BEND3, YPEL2, FOS, VEZT, RIMS4, MAP1LC3B, RHOBTB3, KIAA2013, MARF1, KBTBD8, PLCB1, CEP43, TESK2, SLC22A23, RNF144A, BMF, SHANK2, POGLUT1, KCTD12, KXD1, PLPP3, DENR, SURF4, PIP5K1B, LARP4B, C6orf120, MEPCE, UTRN, PDCD10, CNNM4, CHD7, JAZF1, C1orf21, DNAJB12, TOMM34, ARSJ, AP1B1, ZNF207, PEA15, P4HA2, TXNIP, ARHGEF18, STC2, GATAD2A, KDM1B, SH2B3, ZNF532, RGL1, MAP1B, ARHGEF11, TMEM41B, SPSB4, CCSAP, TAFA2, SRR, VAV3, LIMK2, KAT2B, COBLL1, CTDSP2, ADISSP, BCL2L1, SOWAHA, SDAD1, EPB41L4A, PNN, NUMB, TNPO1, TMX1, GPRASP2, RAVER1, NSMF, PRKAG2, RET, PARP16, RALGPS1, PPM1F, HOXC13, HAPSTR1, LPAR2, NEBL, TGFBR2, KLHL18, TIMM8A, PKIA, PIM1, FNBP1, ZDHHC7, GCN1, TESK1, PCGF2, MYC, GATA2, MAP4K5, SLC16A2, CTNND2, NCOA7, ZIC3, SUV39H1, EDRF1, BTG2, LRATD2, COL1A1, UBL3, EIF3B, KDM5C, SIDT1, ASCC2, UNC5A, TENT5C, CYP26B1, MED13L, MPP2, FBXO33, CNKSR3, ARRDC3, GIGYF2, LRRC1, POM121, ABCA1, KLHL28, SORCS2, HIPK3, PLK2, NR2C2, ZSCAN18, CEBPZ, GPC4, RAB11FIP5, CDK6, RAB3D, B4GALT1, TACC1, SLC35A1, GRK6, PDE7B, RALGDS, RUNX2, NKRF, ROCK2, PPIF, SGK1, MYRIP, OVOL2, CYGB, TNRC6B, TMEM117, PHLDB1, TRIM23, CCDC28A, TEX2, NFIB, EIF5A2, SLC7A6, NCOR2, ZBTB9, TMEM121, SLC6A6, BICD2, TRIP11, CLIC6, FHL3, RNF19A, EIF4A1, IPO5, EPAS1, TPST2, PPARA, UBE2E2, LIN9, EPS8, ELK3, CTBP1, GRAMD1A, MMD, SLC7A1, ADGRG6, VEGFA, PWWP3B, CCN2, AK2, BSDC1, UPF1, HNRNPF, PHF19, NCOA4, B4GALT2, AGPAT5, CSK, COTL1, PIAS1, MTMR4, LIF, EZH2, RXRA, NUAK1, SH3RF1, CAMTA1, SLC16A14, C1orf52, KREMEN1, PAQR8, DMTF1, GMPPB, ACOT11, SULF1, IRF2BPL, LETM1, FAM107B, KLHL24, COL24A1, CGN, AFAP1, ZMIZ1, WNT3A, CLDND1, NRIP1, C1orf198, TNFRSF11B, OAF, MLEC, EGR3, ARHGAP26, ITPR3, KCTD13, RAI14, CHD5, SYNDIG1, EPHA8, SCD, POLDIP3, NPAS3, PPM1E, LUZP1, ANKFY1, EMP2, ATP11C, SELENOI, FAM53C, PURB, TSEN54, TICRR, NRK, RICTOR, LYPD3, PPP2R3A, NXPH1, ACAD9, POLQ, DIAPH1, TIPARP, SMAD7, RAB1A, AGAP3, GNPNAT1, UHRF1, GPD2, IRF2, MIER2, ZIC4, FEZ1, TP53INP1, TMEM109, TSC22D4, HSP90B1, TSKU, GAD1, SMIM14, MGAT4A, TMEM138, MKLN1, ARL15, SORT1, RFFL, PHF13, CSRNP1, NUMA1, GOLM1, ARID4A, BCL11B, COMMD3, TSC22D1, G3BP1, HSD11B2, DCAF16, AGO1, ERBB3, LMO4, PAK1, EZR, EN2, MYORG, PRRG1, ADCY9, CADM1, CDK4, CAMK2G, ZFP91, CLIP3, ZFC3H1, STK24, UBALD1, HDAC4, PRDM4, SELENOT, XBP1, SHANK3, MORC4, DUSP2, FSD1, OSBPL10, GARRE1, RUNX1, IQGAP1, PCCA, FRAS1, TRA2B, SLC25A1, NFE2L1, CCND1, MANEAL, PDE4D, STIP1, TBX2, PSME3, EPHX4, SLC49A4, SLITRK4, ZNF354A, KITLG, IGFBP5, MAPK4, CCT3, HOXA13, SF1, SLC22A5

Column: gkp500_nar-00350-h-2009-File009.xls-Sheet1-Unnamed_2
Caption: [Supplementary Data]
Genes (995): OVOL2, LYPD3, GSPT1, PLCL1, DDIT4, HMG20A, SH2B3, SNCAIP, FOSL1, SYS1, SDF2L1, VAV3, NETO2, MTMR3, PDCL, ZSCAN18, PGBD5, PPARGC1B, SLC41A2, ESR1, CASKIN1, RNF144B, PPIF, TAB3, TUBG1, DENND5A, FBXL3, MGAT4A, BAZ2B, RAB34, SFMBT2, HMGCR, FAF2, CDK14, POM121, MIEF1, TRPS1, IRF2, SIAH2, PRDM4, TMEM135, G3BP1, SLC9D1, SLC7A1, TMEM121, EPHX4, SLC16A2, TPST2, PKIA, KBTBD4, RAPGEFL1, CENPC, CAPN15, SGPP1, CENPO, RET, SMAD6, HS6ST2, CDCA4, RIMS4, RBM12, VASH2, PAQR8, XPO5, ETF1, RICTOR, TTL, TMEM121B, TP53INP2, PISD, SNAI1, SP4, FUT4, PSME3, ZKSCAN1, LRBA, IRF2BPL, WNT3A, GFI1, KIF2A, CA12, MYORG, NCOA3, COG2, STIMATE, KIAA0513, EIF2S1, DET1, RNF144A, FEZ2, SNTB2, GAD1, WDR7, ORMDL3, HIP1, RHOC, DORIP1, LIN7A, SLC39A14, RFX1, TBL1XR1, TRAM2, CAND1, ARPC5, CHST15, SLC9A1, HECA, ID2, STAT5A, FOXD2, TP53INP1, CEBPG, ENTPD5, FAM222A, POGLUT1, TRIB3, MRPL9, ARHGEF17, LIMK1, SHB, CTNND2, LRIG1, GTF2E2, CNOT8, CSNK2A2, NAA25, OXSR1, CCND1, GRAMD1A, ARHGEF3, ZNF354A, LITAF, PHB1, ARIH2, RBM24, C1orf52, BTBD7, BRMS1L, IER5, SRF, SRSF7, AKAP13, CLCN3, CPSF4, SWT1, TNS3, THAP12, ARID5B, SLC6A6, SLC12A2, LMO7, ATG5, TNKS, PDE7B, COL24A1, GPR137B, DLL1, GLDC, TMEM74B, E2F7, NUMB, GLCE, MFSD2A, SMIM14, PPP3CB, MXD4, IMPA1, TNFRSF11B, HIVEP3, SNIP1, DYRK1B, BICD2, TSKU, CASZ1, SINHCAF, RASGRP1, TTLL4, KIAA2013, NAA15, GRHL3, SUMF1, SLC35B3, SOBP, RASA1, GIGYF2, SH3BGR, KAT2B, OAF, MBOAT2, DOCK10, JADE1, LARP1B, CNKSR3, NACC2, SMOX, SERBP1, GCC2, USF3, RIMS2, PDP2, NDUFS4, TRABD, ITPR1, NALF2, PAK4, DIAPH3, PPM1G, CCDC28A, TMEM263, ROCK2, AQP11, NEO1, BASP1, NR4A2, ZDHHC7, ARK2C, PLEKHA6, NFKBID, PLEKHM1, KLHL42, CLIC6, ABCA1, LATS2, UHRF1, TSEN54, MCU, ADGRG6, TMTC2, NAP1L5, LHX4, EPHA4, RARG, TRIP11, OSBP, SLTM, PLPP3, POLQ, PTEN, SPOCK2, CABLES2, TBC1D9, GDAP2, FHL1, CELSR2, ARHGEF18, CCNG2, AHNAK, ATG14, WBP4, PPM1E, ZFYVE21, P4HA2, CTDSP1, HELZ, CEP350, NABP1, ENC1, GLRX, ERMP1, SASH1, RTL9, MMD, MOSPD3, ATP6V0A2, POLR3D, CCNJL, FAM107B, MORC4, OVOL1, SP1, SLC35G1, BTG2, NREP, ARID4A, TENT5C, MKNK2, NUMBL, VIRMA, ATG2B, RBPJ, PHLDB1, BRWD1, RHOA, SH3RF1, TMEM70, NR2C2, HOXC8, NCOR2, STK3, NRIP1, LMO4, B4GALT1, SYNDIG1, CAB39, USP31, SLC22A23, PPP1R10, SH3BP5L, KIAA1217, PIP5K1B, TENT4A, RANBP10, FOXP1, UBE2F, TGIF2, CHSY1, TSC1, ZDHHC17, SLC31A2, ORC5, ADCY6, CXCR4, NCS1, STX1A, FSTL1, MARF1, CDK5R1, YEATS2, DIPK2A, PSMF1, SLC38A12, DUSP5, CTDSP2, TGFBI, PHLDA1, ROCK1, BTG3, RPUSD2, CITED2, DCP2, TMEM163, NKAP, SEMA3B, RECK, CAMK2G, HOXC13, TBKBP1, CDX2, PDK4, DDX5, TOP2B, SMAD3, PGM2L1, SH3BP4, CDV3, SORL1, TFRC, RPRM, KLF9, EFNA3, SSX2IP, RBPMS2, AP2A1, PDE4D, FERMT2, RBMS1, NIPSNAP2, OSBPL10, NUAK1, RGS16, DYNLT3, PIP4P2, DEXI, LYPD6, ATP7A, CYP1B1, DLX5, XPO4, CNN3, ZNF365, STMN1, MAT2A, ARHGAP27, EFNB2, NSMCE2, RABIF, IQSEC2, JDP2, MARK1, FBXO33, DIP2B, FRMD4A, TGFBR2, ADO, ANKRA2, ZNF572, NFIB, SIK2, PIP4K2A, CNTNAP1, SETD3, HECW2, CLIP3, NCOA7, TMEM87A, MAP4K4, KREMEN1, TXNIP, MTHFD2, NRCAM, OSBPL5, SLC9A2, SLC29A1, EN2, AXIN2, SH3BP5, CELF3, SIDT1, MBD5, ELMOD2, MBD6, SLC2A13, QKI, FRK, RBM25, SULF1, MACIR, ATXN1, UBASH3B, PRKAG2, CDK19, NKRF, AMOT, DACH1, PNN, ADIPOR2, ZNF704, RERG, ATOSA, RXRA, SGSM1, NBEA, SLC31A1, GALNT10, EFHD2, PTPN11, TBC1D4, FZD8, DUSP6, R3HDM2, MBNL2, ST14, ZNF319, SRSF6, ST8SIA4, ZBTB4, SMPD3, SNN, RALGDS, KRIT1, RND3, AGAP1, MPPED2, ONECUT1, GABARAPL1, UBE2H, PITPNB, SLITRK4, CHEK1, ULK2, KCTD21, LARP4, CTNNA1, ZBED4, LRRFIP2, MYO1F, LOXL4, GABBR2, FBXL14, BTG1, SLC22A5, RPS6KB1, LPIN1, DCUN1D3, ZYX, AHCTF1, FHOD1, ELMO2, NPAS3, NXPH1, NT5DC3, LZTS2, SDCBP, LRATD2, MYO5A, SIX4, TARDBP, HK2, EPAS1, DMTF1, ANXA3, ZC3H10, CALM1, TNFAIP1, NR3C1, PTPN21, SDAD1, GLTP, CBFA2T3, RRP1B, CCDC71, FNBP1, INSIG2, TNRC6B, PYM1, ABHD4, DUSP2, KMT5A, CPEB4, CYTH3, SNX24, E2F6, SCYL3, CXCL12, KIF21A, TAF5, RHOBTB1, EDN1, PSTPIP2, PIM1, SLC17A5, BMERB1, FGD6, ARPC5L, PTPN12, BCL11B, CHST10, COBLL1, MGA, SUFU, TRA2B, CERS6, ASF1A, MSANTD4, ZIC4, FZD4, ZNF189, HNRNPD, MIMS2, ZNF644, ERLIN1, PAK1, AGAP3, CGN, STK38, RALGPS1, PHF19, IPPK, MSI1, PCGF2, CALD1, SHROOM3, PIK3R3, CTNS, EHF, DGAT2, ZDHHC3, CUL4A, MED12, SOX13, ITGA5, ZSWIM4, MTFR1, CEMIP, FNDC3A, SCML2, WDR20, ANXA2, LRRC1, WNT4, NCK2, ZBTB9, TRIM9, TENT2, FBXO38, OTULIN, SDC1, ZNF772, STAG1, CCNG1, RASD1, GPD1L, TNFRSF1B, CYP26B1, NEBL, CHD7, PMP22, HLF, IGSF3, OXR1, ADCY3, ALCAM, AUH, RNF138, PIAS1, DUSP1, ATP1B1, EEIG1, CAPN5, PPP2R2C, DAG1, YBX3, IKZF2, ADAMTS8, THRA, ARL15, ZFAND3, DDX19A, CDK6, MGLL, VPS37C, BMPR2, SOX8, RGMA, NME6, POLR3F, NEK2, RAB3D, AK2, B4GALT3, KIFAP3, TLCD3A, LIMA1, TSPYL5, GBF1, PAWR, CHST7, FA2H, CHD6, PTPN13, BICRAL, MAP7, TWSG1, IGDCC3, SEMA4B, TGFB2, SDC4, CCNQ, GGA2, CLTRN, E2F1, ADAM19, BRD10, TSPAN9, KIF5C, PLK2, CDIN1, PDGFC, DSTYK, PRRT3, ERBB4, ACTN1, IRF1, ASAP1, GATA2, BAMBI, MYADM, CDC25A, OLR1, EDNRA, NRP1, NHSL3, CD164, NECAB1, SP2, YPEL3, BCL2L1, TSLIG3A, AFAP1L2, OGA, TMEM101, TGFBR3, PACSIN1, SEC14L1, REEP1, PPP2R3A, KITLG, KCNK5, RSRP1, PURB, PEX5, BMP6, ESRRA, SLC25A25, MKX, ARMCX2, INTS6, CRIM1, NCOA4, C11orf68, RIOK3, FKBP5, EPHA1, KLHL2, PLS1, NSUN2, FAM117A, ANKRD50, PSD3, CHUK, TLN2, SEC62, ELL2, PPP3CA, TMEM109, PRR3, COL1A1, AGPAT5, ZMPSTE24, CDC42EP2, ATG16L1, KLHL28, GPT2, BCLAF3, SYT1, CBFA2T2, PCNX1, DOCK3, CHD9, BCL2, GLRA2, BLMH, FRS3, STK39, SLC44A1, YWHAH, APBB2, DDX46, RCAN1, AXIN1, TMEM131L, CBLB, ACVR1, MTHFD1L, FAM110B, KLF5, ADPGK, AIF1L, TMEM65, CCDC92, ZFYVE26, LHX2, RNF146, BHLHE40, ATXN2, ARG2, TNS1, TSC22D3, EFNA1, SPATA2, TGFB3, APAF1, TFAP2C, UNKL, PRKD1, EIF3B, PALLD, CARD10, PHLDB2, MYRIP, OSBP2, SCHIP1, SGPL1, BCL3, IRX4, ZIC2, P2RX4, CYP24A1, EIF5A2, KPNA3, GSE1, RPS6KA5, L2HGDH, SPTSSB, VPS4B, MAP3K5, PRDM15, TEAD3, JPH1, TSC22D4, SFXN2, RC3H1, VTCN1, YPEL2, SEMA6C, PALS1, VCL, KLHL5, HNRNPF, AMER1, LGR4, PPRC1, REPS2, RAB1B, PRRT2, TGFA, NEDD4L, TMED5, FXYD3, SLC44A2, RAB30, YPEL5, CHIC2, CNOT11, NKIRAS1, SLC1A1, STAT3, FKBP3, TOR3A, RAI14, SLC16A14, ARID3A, PPM1F, DMXL1, RGL1, ABCE1, ZMYND8, HADH, ACOT4, KLHL18, STRADB, BEND3, PHF21A, PRPF38B, FHIP2A, EPS8, CCDC120, ATP8B2, SSBP2, STK4, FJX1, ABCC5, MARCKS, ZDHHC1, ZNF263, MAPK1IP1L, CDK13, UBAP2, SMOC2, SELENOI, ELAPOR2, ERCC6, RAD9A, SRPK1, JAZF1, ZNF740, TJP2, TOMM34, FIGN, PWWP3B, ZNF25, INTS8, RPIA, ACIN1, CDK16, MYB, ELF5, CDH11, RAB35, FNIP1, SRSF1, SLC35D2, HBP1, ADRB1, RNF43, CEP43, LCOR, SEC24D, PTP4A1, SLC7A6, MYCBP, MRPS25, KLHL24, ZNF217, FBXO30, CPEB3, EPS15, FAM234B, KLHL13, GATA3, SNX16, ME1, ATOH8, SLC1A4, MAP3K14, URI1, FOXC1, FBXL2, CHRM1, NUAK2, GARRE1, LEPROTL1, PRDM10, MID1IP1, ZBTB10, DUSP4, EIF5B, GNG5, SGK1, GATAD2A, PITX1, PEA15, SGMS1, NUDCD1, TIAM1, NR5A2, ERBB3, NTAQ1, MANEAL, HYCC1, MAP3K8, RERE, SRGAP1, HMGCS1, RHOV, CNTFR, ITM2C, KDM2A, CHAC1, NAGK, SPRY1, BZW2, RBL2, RASL11B, GPR180, SESN1, UNC5A, CSRNP1, TACC1, UBAP1, KBTBD8, TFAP4, ADCY9, GRAMD2B, PLEKHH2, HAPSTR1, EEF2K, SLITRK6, SH3PXD2A, LOXL3, RAB5B, ATP2A2, MEF2D, DUSP16, GAS2L1, CLK2, JOSD1, NEDD9, SLC10A3, PBX2, GPC4, LARGE1, B4GALT5, BICDL1, SNX25, RNF19A, TESK2, CREBBP, KHNYN, GRAMD2A, SLC20A1, PLEKHH1, BCL9L, CCN2, PPP1CB, TUBB2A, FYCO1, ZNF213, MASTL, EGLN3, SLC25A44, MOB4, RYBP, FAM43A, ZNF532, UBR1, HSD11B2, SELENOT, FRMD6, CX3CL1, TSC22D1, CBFB, TMEM245, CCDC97, ANK3, KLC4, TEX2, CSNK2A1, CAMTA1, PCMTD1, TMEM134, EIF4ENIF1, BRPF3, CREB3L2, SERINC1

Column: gkp500_nar-00350-h-2009-File008.xls-luminal_gene_WT_CTR_vs_WT_E2_mi-Unnamed_1
Caption: [Supplementary Data]
Genes (11): CCNG2, FOXA1, PDCD4, DAZAP2, PCBP2, ESR1, AFF3, LRBA, GATA3, MYO6, MYB

Column: gkp500_nar-00350-h-2009-File011.xls-Sheet1-Unnamed_9
Caption: [Supplementary Data]
Genes (7): WDR82, PANK2, NFYC, PANK3, HUWE1, PANK1, AOPEP
